Paper: PMC6366111
Gene lists read by software from the paper's tables and supplementary files (Rummagene). Names were converted to human gene symbols, whatever the organism studied; row order is not kept.

Column: 41065_2019_Article_85.nxml--Gene_Name
Caption: expression of mRNA was normalized by β-actin. The primers for eight target genes (Table **1**)  Primer sequences used for qPCRRIN1TNF-αIFIT2ELOVL3ISG15IFIT1AKR1C3TXN
Genes (7): AKR1C3, ELOVL3, IFIT1, IFIT2, ISG15, RIN1, TXN

Column: 41065_2019_85_MOESM1_ESM.xls-S1-heatmap-Gene
Caption: RNA isolates were individually prepared from both H5N**1**  Table S1. Differentially expressed genes of A549 and 293T cells. (XLS 26 kb)
Genes (70): AANAT, ACTA1, AGBL2, ALB, ALDH8A1, APOE, AVIL, BAAT, BCL2L15, C1orf162, C9orf152, CASS4, CCNP, CD14, CD68, CHRNB2, CMTM2, COL8A2, DAPP1, DCAF4L1, DDN, DHX58, DQX1, ELAVL3, ELOVL3, ERAS, F13B, FERMT3, FES, GPD1, GPR83, HCLS1, HSD3B7, IFIT2, IFNA5, LAG3, LILRA6, LRRN4CL, LSMEM1, LTA, MCCD1, MMP14, N4BP2L1, NPR2, OTOR, OVOL1, PKD1L3, POPDC2, PRR18, PYGM, RASGRP2, RIN1, RSPH4A, S100A14, SACK1C, SACK1E, SAXO2, SBSN, SCARF1, SELPLG, SLC17A9, SLC25A34, SOX15, TAGLN3, TLX2, TNF, VXN, ZMYND10, ZNF385C, ZNF596
